Source: Rummagene, which extracts columns of genes from supplementary tables. Genes are given as human symbols even where the study used another organism, and not in the table's order.

Genes (15): BST2 CD63 EIF4B FKBP5 HAGH HMOX2 KYNU MAPT NMNAT1 NPM1 PHOSPHO1 PSME1 SIGLEC1 SRP14 WWP2
Column: ACN3-12-1054-s001.docx-0-CSF_Protein

Paper: PMC12093326
